Gene lists read by software from the paper's tables and supplementary files (Rummagene). Names were converted to human gene symbols, whatever the organism studied; row order is not kept.

Genes (11): DRD2, GPCPD1, GRIN2B, IL12A, IL6, CHRNA6, BDNF, TNF, CHRNB3, GRIN2A, DRD1
Column: resprot_v11i3e32352.nxml--Genotype

Paper: PMC8961345
